Source: Rummagene, which extracts columns of genes from supplementary tables. Genes are given as human symbols even where the study used another organism, and not in the table's order.

Genes (57): ACSF2, AKR1C1, ALOX5, ALOXE3, ARRDC3, ATF3, ATG13, BID, CAPG, CAV1, CBS, CDKN2A, CEBPG, CYBB, DDIT3, DRD5, DUOX1, DUOX2, EIF2AK4, GLS2, GPT2, GPX2, GPX4, HBA1, HIC1, JDP2, KEAP1, KLHL24, LONP1, LPCAT3, MAP1LC3A, MAPK1, MIOX, MT1G, MT3, MTOR, MUC1, NCF2, PHKG2, PLIN4, PML, PSAT1, SETD1B, SLC2A1, SLC2A6, SLC38A1, SRC, STAT3, TFAP2C, TP53, TP63, ULK1, VEGFA, VLDLR, XBP1, YY1AP1, ZNF419
Column: Table1.XLSX-Sheet1-Symbol
Caption: Click here for additional data file

Paper: PMC8766510
